Paper: PMC6946686
Gene lists read by software from the paper's tables and supplementary files (Rummagene). Names were converted to human gene symbols, whatever the organism studied; row order is not kept.

Column: 41467_2019_13993_MOESM3_ESM.xlsx-Figure_5-Unnamed_0
Genes (40): ABL1 ARAF ATM ATR BCR CCNA2 CCNE2 CCNH CDC23 CDC26 CDC27 CDC7 CEBPA CHEK1 CREBBP EGLN2 FGFR3 FOS GADD45B HDAC2 HSPA1A IGF1R IKBKB JUN MAPK7 MKNK2 MYC RAD21 RARA RB1 RBL1 SKP1 SMAD2 SMC3 STAG2 TCF7 TCF7L2 TTK VEGFA YWHAZ
